Paper: PMC9652790
Source: Rummagene, which extracts columns of genes from supplementary tables. Genes are given as human symbols even where the study used another organism, and not in the table's order.

Column: 12967_2022_3742_MOESM1_ESM.docx-2-Gene
Caption: the declaration of Helsinki and was approved by the Centro Cardiologico Monzino Ethics Committee (R**1**)  Additional file 1: Text. IP3-induced intracellular Ca2+ release and SOCE drive spontaneous Ca2+ oscillations in ACM C-MSC. Fig. S1. Resting [Ca2+]iin C-MSC. Fig. S2. Suramin and MRS-2179 inhibit the spontaneous Ca2+ activity in ACM C-MSC. Fig. S3. CaMKII expression in human-derived C-MSC. Figure S4: SOCE and IP3Rs drive the spontaneous Ca2+ oscillations in ACM C-MSC. Fig. S5. Effect of XeC on spontaneous Ca2+ oscillations in ACM C-MSC. Fig. S6. Contribution of VOCC and reverse-mode NCX to spontaneous Ca2+ oscillations in ACM C-MSC. Fig. S7. IP3R, but not RYR, contribute to spontaneous Ca2+ oscillations in ACM C-MSC. Fig. S8. Ryanodine do not affect spontaneous Ca2+ oscillations in ACM C-MSC. Fig. S9. Voltage-Gated Ca2+ Entry is lower in ACM C-MSC. Fig. S10. Nifedipine inhibits Ca2+ response to High K+. Fig. S11. Blocking constitutive SOCE prevents ER Ca2+ release in ACM C-MSC. Fig. S12. Spontaneous Ca2+ oscillations during adipogenesis. Fig. S13. BAPTA inhibit the spontaneous Ca2+ activity of ACM C-MSC. Fig. S14. PLIN1 modulation in ACM C-MSC. Fig. S15. PKP2 silencing in C-MSC. Table S1. Clinical data of ACM patients enrolled for biopsy samples. Table S2. Clinical features of the deceased tissue donors (with healthy heart) enrolled in this study. Table S3. Primer sequences 5’ - 3’. Table S4. Primary antibodies
Genes (12): ATP2A2, CACNA1C, CAMK2A, CAMK2B, CAMK2D, GAPDH, ITPR2, ORAI1, PLN, RYR2, SCN5A, STIM1
